Paper: PMC2965583
Gene lists read by software from the paper's tables and supplementary files (Rummagene). Names were converted to human gene symbols, whatever the organism studied; row order is not kept.

Column: v1.xml-Table_1-Gene
Genes (7): EMG1, RBM28, SBDS, TCOF1, UTP4, UTP6, WDR36

Column: v1.xml-Table_1-Impairedmolecularfunction
Genes (6): EMG1, RBM28, SBDS, UTP4, UTP6, WDR36

Column: v1.xml-Table_3-Gene
Genes (8): RPL11, RPL35A, RPL5, RPS14, RPS17, RPS19, RPS24, RPS7
